Paper: PMC11616010 (part 3 of 3)
Gene lists read by software from the paper's tables and supplementary files (Rummagene). Names were converted to human gene symbols, whatever the organism studied; row order is not kept.

Column: crc-24-0310_data_sheet_2_suppsd2.xlsx-DE_Cluster_5_MDS_vs_AML-Column_1
Genes (979): PFDN1 PPP1R15A GBP2 NDUFB7 PDE7A CEMIP2 PAM SH3BGRL3 RPL9 THEMIS BICDL1 IMP3 IK INO80D C1GALT1 VPS4B ERN1 PBX3 VCPIP1 GAPDH HMGB1 SCP2 MBNL1 PPP2R2B SLIRP SDCBP MTREX CSTB PCED1B CBLB ANXA2 ATF7IP TAGAP MAP3K8 UBC AREG SP140 MCOLN2 TSTD1 UTY CBX5 DERL2 SSR4 INPP5A WASHC1 ADSS2 ELOB GOLGA8A UBAC2 GPR155 STMP1 CMSS1 TRAPPC1 RRAS2 CLTA SF3B5 DRC8 RPL32 POLR2K OSBPL9 PTK2B SKAP2 UBN2 FAF1 DUT S100A11 ERP27 AOAH PSMC6 DNAJC1 WWP1 H3-3B PLP2 HBB ARHGDIB KIF13B CDC37L1 KLF2 B2M HINT1 HERPUD2 RHD PYURF RTTN ARL6IP5 DHRSX ZC3HAV1 CCNDBP1 CD2 FAM177A1 AUTS2 CKLF EIF3A YTHDF3 SIN3A TALDO1 TSPAN32 PDCD6IP PDCD6 SUZ12 GLCCI1 TAFA1 APMAP SNRPB2 CXCR4 TMEM258 GPRIN3 WBP11 BRD2 ANXA6 SMDT1 POLE4 EZR CARMIL1 VOPP1 NPM1 PSMA1 CD63 TIGIT UPF3A BTG1 COXFA4 HACD4 RPS11 KLF7 IQCB1 RPL7 RSU1 UQCRQ MYO1F PSMD5 KLRC4 FAM32A C14orf119 NXT1 ST8SIA4 NHP2 LSM8 EIF4E2 TMA7 SPAG1 RNF11 CLIC1 RPS4Y1 DDX5 ZNF609 UBL3 GNLY TET2 CCDC85B LPP PTPRC GTF2B SLC25A3 ADH5 PPP1R10 TRMT112 FHIP2A RAD51B ATAD1 ZNF496 MIER1 RPLP2 PATL2 MT-ND3 XPO4 ZNF217 MGST3 RPL5 NICOL1 NDUFB10 TUT4 CORO1A HMGB2 PRKCA COX4I1 TBL1X ACTN4 NUTF2 ABLIM1 CDK6 KTN1 EIF3H NFIA FSAF1 CHST11 RNF38 TMEM131L LENG1 ZNHIT1 DHX35 RNF7 MAP4K4 SEPTIN7 SLC30A7 GPCPD1 TIMM8B NDUFA3 DDT U2SURP S1PR1 GLRX5 SELL SETD2 FOXO3 EDA CHURC1 ERBIN MAGOH MAPK6 IFITM2 C12orf75 MRPS24 GSTP1 ADD3 DIAPH2 GADD45A STAG1 BTG2 IL17RA HNRNPLL CMTM7 IL32 PTPN22 BMPR2 PDE4D CST7 HNRNPA3 GALNT11 PTEN JUN ATG16L1 COPA HIPK2 GLIS3 RAD1 CALM1 CLEC2B CCL4 SFMBT2 GTF2A2 RPS2 TOMM5 C20orf204 SOCS1 ARL4C NDUFA1 RABAC1 PYHIN1 PPP1R16B THOC1 ACTR6 PDCD5 ZFP36 UBR2 ERC1 ZFP36L2 ERH ANKRD12 UST FIRRM KLF3 RPLP1 NUCKS1 KIF2A KGD4 SLC75A1 SYNE2 IMMT MED13L PPP1R2 UQCR10 ISCA2 CARD11 KLRD1 INO80E HECA GSTK1 ATP6V1G1 KLF12 MT1X DGKD KAT2B ANKRD49 BAZ2A ARL14EP RPL17 TRIM26 TANK NUBP1 PRMT2 EMP3 HNRNPH1 UBE2V2 ARF6 SAMD3 CLEC2D HPGD DDX10 PASK H3-3A GOSR1 DNAH6 ELF2 TAGLN2 CD69 MRPL47 ESYT2 GPR171 AHSA1 PANK2 APC RPS27L KLRG1 SLC9A9 HSPH1 RPL12 FAM133B LEF1 TNFRSF1B TMEM167A HSP90AB1 CLIC3 TRABD2A LDLRAD4 TES NCOR2 AK5 RAB3GAP1 MEF2A TAPBP MOB4 CASP4 HSPA5 AP3S1 LMBR1 ARIH2 MYL12B CD52 RGL4 HBP1 GBP5 SRP19 CD84 CERS6 ATOX1 TBC1D15 OST4 CCT8 MXI1 RNASET2 SMAP2 FBXO32 METRNL TRADD ARHGAP15 EIF4G3 LRRN3 ZRSR2 NDUFC2 FBXO28 PPDPF CRY1 MARCHF3 AMBRA1 IL4R EIF3F CDC14A TRAT1 DDB1 DNTTIP2 TRMT61B ARLN RPS17 MAPK8 UBL5 CHMP1B PNPLA8 SLC38A1 LMO4 UBE2E2 CAMKMT COMMD6 PNN PRELID1 RAB5IF SPCS3 AIF1 TMBIM4 RAB11A PIGBOS1 CDK11A MICU2 RPL36AL ABHD17A PHACTR2 MT2A SRI PACS1 GPATCH8 SBDS MRPL57 FAM241A ANTKMT CLPTM1 UTRN AHNAK ITGB1 UBE2A TOMM22 ABT1 MATK SEC61G MBP CREBRF SPCS2 OAZ1 ATP5MC1 MRTO4 ANXA1 TTC39C SLFN12L MAP3K1 CFL1 GABPB1 HCST EID1 PSMB9 RAPGEF1 NCOA5 RBM22 FTH1 TSC22D3 MPG PET100 PPIL4 ZEB2 CAND1 DYNLT1 CROCC PPID IER2 IL21R EEF2 GOLGA7 AGO4 EIF1AY PRDM1 CCDC107 PLCB1 COQ10B SNED1 IFI16 SMAD7 IPCEF1 LTB DOCK3 SRSF7 CEP85L SGMS1 TRA2B SNRPG ALG11 HIPK1 JAK1 SCAPER DUSP1 TGFB1 MYL12A USP34 KCNQ1 ZNF644 NOP58 SDF2L1 DDX3Y ARHGEF1 SELENOW CARD16 PDAP1 PSMA3 GRAP2 SUB1 BRK1 SNRPD1 PCSK1N LSM1 RELL1 PIK3R1 MAP3K5 KCNQ5 ARHGAP26 CREB1 CIB1 RPS6 XCL2 TNFSF8 ATG13 SPPL2A NSMCE2 DPP4 SOD1 HOPX CD247 MRPL50 MSRA DOCK11 PRKX RUNX2 ACTR3 STK38 SNRPF ZNF10 HSPB1 MAML2 TC2N BAZ2B TNRC6C ZFYVE28 BCAS3 BICRAL SLCO3A1 CDK17 PLCL1 RABGAP1L USP53 SNX9 MTERF4 DYNC1H1 SERINC5 TASP1 TNIP3 INPP4A CCDC25 PRKCB CYFIP2 GIMAP4 WWOX ZSWIM6 DUSP2 DSTN NUP54 DOK2 DHRS7 BRAP RPS13 BIRC3 BANF1 EIF4A3 STMN3 TET3 NDEL1 B4GALT1 TGFBR3 RAN HPRT1 RFTN1 MYBL1 CYCS HLCS NR3C2 SYNE1 CHIC2 NDUFAB1 FLNA NFKBIA BAX PSMB3 JUNB COX16 FAM117B ITGA4 ATP2B1 IRF1 YES1 TMEM50A TTN THEM4 CD58 PICALM SNRPC HBS1L MRTFA IL10RA RBM3 SQSTM1 WDR37 RGS1 ATP5ME MIF PPP1R18 RNF19A COPS6 RDX SF3B6 FDX1 EIF5 RPS16 ZNF92 SSH2 MOB2 PPFIBP2 ZNF350 SLC35F1 MACF1 INPP4B SELENOF TXN GCC2 SSBP2 PARP8 ATP5F1E SENP2 NME7 COX6A1 FAM168A HPCAL1 LYAR SELENOS NDUFAF2 SRRM2 MRTFB ZC3H6 EPB41 PFKP NUCB2 RPL27A SFMBT1 NFKB1 MIX23 ATP1B3 PLEKHA2 UBE2B RNF138 YWHAB ATP8A1 RPL31 RPS14 SNX29 NPAT PSME2 GLS MLLT3 RFFL TMBIM6 RETREG1 PHTF2 OSTC SGK1 XRRA1 PDE4B TUBA1A LDLRAP1 UVRAG TMEM107 CRYBG1 CNN2 COX7B PKIA NDUFS5 TMTC2 MALSU1 ISG15 RREB1 SELENOT NACA NIBAN1 ID2 MGAT5 LAMTOR4 HLA-C DNAJC3 BCL2 RPL19 PDIA6 ALOX5AP GZMA ATP5PF PGAM1 RPL18 VMP1 DENND1A HERC1 RPL23 KLHL2 PSMD4 KLF6 CA5B SCML1 CXCR3 CARS1 GIMAP6 NCOA3 DNAJB1 DCP1A RPL3 PFN1 PDZD8 ANXA5 NKG7 PTGER2 ZNF638 RPS6KA1 SMARCA2 MAPK1 ITGB7 PTPRK DENND4A RNF115 P2RY8 CAB39 ATM PRDX6 INPP5D IL6ST CCL5 ARID5B PCSK5 SMYD3 HIF1A APRT KANK1 HMGN2 IKZF1 PPP2R3C JAZF1 EIF2AK2 CCDC141 SH3RF3 CPNE2 HPS5 ERCC6L2 S1PR4 ARL5A S100A4 BIRC6 BST2 ZFAND3 S100A6 RIC1 NDFIP1 C1orf159 LRIG1 IFNAR2 MBD5 NEDD8 EPHA4 NAMPT NUDT21 MT-CYB LAG3 KCNIP4 NAP1L1 NDUFB2 TNFRSF14 RBM23 BRAF RPS8 SRGN ATXN1 DYNLL1 IDI1 SNX2 SLAMF1 LGALS1 HNRNPA2B1 RAP1GAP2 PPP1R21 TMEM41B LCP1 CENPK BLOC1S1 SNX3 FOXP1 EEF1G ARPC5 SLC12A6 TMEM59 OPRM1 PITPNA GTF3C6 APBA2 PPME1 HNRNPC NSUN3 UBE2L3 EVL SNX5 PPIB USP9Y GPHN MRPS31 COX17 DPYD UBE2D3 UBE2H SFT2D1 ATP6V0E1 UHRF2 DOCK8 RBM7 PIK3CA RPLP0 LSM7 PPP2R5C SAT1 STIM1 MDFIC MON2 GPR183 SMG1 RABL3 FILIP1L TOX SKAP1 DEGS1 SDHC SS18L2 HS2ST1 UBA6 TMEM35B COMMD1 MAP4 PDS5B RNF144A VAV3 PSMD14 SPART RPS18 CSGALNACT1 NSMCE3 CCDC167 ARAP2 MRPL13 ITPKB RORA RASGRF2 XKR6 PNISR SNRPE RNF125 RPL22L1 KIDINS220 ABTB3 EML4 DUSP16 SFSWAP SNRPD3 RALY HNRNPDL RPL37A ANTXR2 POLR2J FOXN3 GTF3A GADD45GIP1 RRAGA PLCG2 TMEM230 ANKRD44 FAAH2 COX7A2 KRT10 KDM7A RPS20 RPL10 TMSB4X SP110 ZNF831 ACTG1 SLC16A10 TRIM22 LANCL2 NOSIP PIM1 POLR2L RSL1D1 GGNBP2 TAB2 APEX1 ZNF512 SLC25A5 GZMK GNPTAB MT-CO3 H4C3 PIKFYVE TASOR2 TOB1 S100A10 APPBP2 ZNHIT3 HLA-DPA1 RPL13A PRAG1 ARID4A KLRB1 IL7R SRSF11 PHYKPL NMI CWC15 MAML3 SEMA4D CD44 RIC3 NARF SLC2A3 MAP2K6 RPL21 RAP1B ZHX2 DBI CBFB HERPUD1 ZFP36L1 MRPL33 NR3C1 MEAK7 UBAP1 EIF4A2 FKBP11 RNMT EAPP CMC1 MTCH1 CBL NAA16 SAMSN1 SERF2 SNX13 SVIL RFX7 DNAJC2 CRIPT CASK KRTCAP2 DPH6 COX5B SLC4A7 TMEM181 KIF21A ATP5MK CCDC186 SEC11C CDK8 C11orf65 SEC61B FKBP5 ZFAND6 C12orf57 LY6E FBL IQGAP2 ST6GALNAC3 RBMS1 RPS26 ACTN1 SSBP3 ICAM2 RPL4 ADTRP SMIM12 ARRDC3 METTL26 TEX14 LLPH GLRX SMAP1 CRTAM CD99 GNG5 TMEM87A ITM2A GPR65 LCP2 CARHSP1 DCTN4 FAM174C CRIP1

Column: crc-24-0310_data_sheet_2_suppsd2.xlsx-DE_Cluster_6_MDS_vs_AML-Column_1
Genes (2073): XCL2 CLIC1 PPIG RNF145 DIP2B BHLHE40 TMEM204 SLU7 ANKRD28 ZNF644 CMC1 PRKAG1 BLTP2 PLP2 FNDC3B UGCG ARHGAP45 ATAD2B TRABD ZGPAT VPS26A UBE2B ZNF706 FXR1 CEP95 WDR43 SUMF1 SOCS1 CD7 CAPZA1 JUNB NLRP1 LAMTOR4 LRCH3 CCDC85B FOXP1 MTM1 IKZF2 COMMD6 POLG2 FURIN PSMF1 CTNNA1 BCL9L FOCAD SNRPF PIH1D1 BCL2L11 FLNB ANKRD6 S100A10 NLRC3 SFMBT1 CFH ERCC3 CLEC2D BBLN CHMP1B PRDX2 TNFRSF25 ARIH2 HSF1 LMO4 SRRT CHLSN DCP1A HERPUD2 KLF3 PTPN1 RHBDD2 LSG1 BAZ2A FRMD4B VAPA DHX36 EDA RHOC NDUFAB1 INTS12 DOCK2 MTCH1 SERBP1 RASGRP2 ARHGEF12 GPR65 ANKRD12 ITM2C AEBP2 RPS6KA5 PLK3 NIBAN1 ETHE1 TAOK1 STK24 IQSEC1 RBFA ARL4C DNM3 ARID2 MYL12A SPTLC2 TGFBRAP1 NDUFB1 ECI2 POMP TC2N ELP5 EP400 PHF21A CRTAM DBNL PMAIP1 IMMP2L WDFY2 MAP4K4 ACSF3 CMSS1 IFI44L FBXW11 TOX2 GGA2 ARHGAP12 TGFBR3 PRKX FBXO7 ATP5MJ DDX60L RNF114 MAFF PPP1CA SACM1L RANGAP1 CPNE2 SPRTN GOT1 GALNT10 ELL2 WASF2 TGIF2 EPAS1 ABL1 ATAD5 FAM117A SRPK1 ZEB2 CCZ1 MXD4 ICOS MAP3K8 UBE2I ZNF490 FYN LSM8 MOSMO HLA-F ZNF557 MICOS10 MAPK9 TBC1D32 WIPF1 AGPAT1 SH3KBP1 SSR3 MAPRE2 FLT3LG MARCHF3 PLEC BOLA3 MAP2K1 ARMCX3 TCF25 CAPN12 TMX4 KMT2B CAPNS1 ARHGAP25 ADNP2 SREK1 PACS1 UBE2D3 BST2 AKAP9 STAU1 FLNA PHTF2 ZFP36L1 TENT4B UCP2 TMEM87A ZBTB1 MXI1 RFLNB CLYBL H2AZ2 SAT1 CUEDC2 NEK7 VAMP2 GMFG CNOT1 MIDN PRPF4 UQCR10 KLF6 TRAM1 UBASH3B PXN LAIR1 SENP7 SELENOW ZBED4 ZFAND3 MT-ATP6 SUPT16H ATG16L1 PSD3 CENPX TUT4 SKI DDX3X TBC1D10C GPAT4 RC3H1 YWHAH CPQ SLC16A10 LRRC8C HK1 CD74 CRCP TERF2 IRF2BP2 NCAPD3 TMC6 TUFM CYLD SELENOK CENATAC ARPC3 CELF2 COX4I1 ABR KLHL28 TNKS NFKBIZ PI4KB DOCK3 LUZP1 RIC1 SP140 IAH1 BRIX1 BBS9 KLRB1 XIAP MBTD1 UBXN4 LRRFIP2 DNAJC19 SUB1 SLC7A5 TSEN15 RTRAF PHACTR4 ERBIN YARS1 CEP128 ZNF831 ZHX2 IFNGR1 H2AZ1 CD99 RALGDS CA5B SH3BGRL3 SLC38A1 NDUFB7 MSI2 PIM3 CD69 MTAP RPL18A IL23R YRDC MAX NCOA7 ZC3H6 ANXA2R HLA-DRB1 STK17B CHD7 FNBP4 RNF181 DDX27 ATP5F1E DLG1 TNIK NMRK1 TRAPPC1 MORF4L2 SLC25A51 SREBF2 BIN1 CCL4 ZNHIT1 MRPS31 ITGA1 DIAPH2 PITHD1 CBX5 RGS2 S1PR4 PRKDC TOMM7 PPT1 RNASEH2B B3GLCT SBNO2 GMCL1 LYAR CAMTA2 KDM6B HNRNPA0 ATF7IP2 MAP3K5 RINT1 CBLB SC5D TMEM71 CD28 PCNX4 UTRN LMAN1 CMTM6 TUBB2A RNPEPL1 CALM1 CCNH REPS1 SH3D19 RFFL AOAH AFTPH SUMO3 COPE PPIL3 GPD2 TXNDC9 FILIP1L HACD3 LRRC8B RABL6 PRORP MED7 CISD3 RNF19A DNAJA2 MBNL1 NEDD9 PPDPF RBM39 WDR33 AFDN TAF4 DDB1 H1-4 MED30 NOSIP BRD7 TSPAN5 CARMIL1 OSM ING2 TOMM20 ELMO1 CCDC66 PPM1B UBE2D2 DBI UTP11 RORA VAV3 UBE2L3 ERO1A TIMP1 TUBA1B ZNF609 FGD3 SNAP23 ENY2 TMEM59 DNMT3A CUL3 ITPR2 PHACTR2 GLRX3 LCK CDS2 IL21R MID1IP1 KDELR1 VBP1 DUSP4 PDZD2 ELP1 ARHGAP17 CENPK UTP25 DHRSX ARRDC2 FYCO1 GTF3A GNLY MOAP1 PCSK5 PPP4R2 ABCG1 ATP5PD NUDCD2 CYTIP NRDC MRPS6 UMAD1 TMED4 SLC37A1 HIPK3 ME1 UBTF GALNT1 GPCPD1 XRN1 PTGES2 NEO1 MACO1 MON2 TBC1D16 LPXN SS18 SLAMF7 BICDL1 TANGO6 SRSF4 ALG11 CST7 KANSL2 SH3BP5 TIAM1 STIM2 EEF1AKMT2 MRTFA SRRM1 ZBED5 ZBTB16 MBOAT1 CALM3 TMEM14C RALGAPA1 PYCARD SETD7 TUT7 POLR2J ACSL1 AKAP10 PELI1 SCML4 USP3 EEIG2 LPAR6 UQCC2 NEK1 NF1 ADRB2 ARGLU1 RDH11 TMEM63A TLE4 RICTOR NDUFA3 ATG5 TBCB FKBP5 MT-ATP8 MTMR1 THRAP3 NDRG3 IGF1R SPN KIAA1191 DCAF5 PHF5A C14orf119 SPTBN1 PIP4K2A YBX1 RPRD2 SEC62 ARPP19 TSPYL2 PLCG2 TET2 GPRIN3 RFX3 SBNO1 EDF1 PELI2 RO60 HDAC9 UQCRQ ZNF749 CALR SYTL1 MIOS SRSF11 B2M BRD4 BCAS3 DOCK9 HPGD NFAT5 PHIP YPEL5 PCNP ZBTB7A RNF125 PLEKHG1 CD58 OTUD7B FEZ1 BANK1 KCTD20 MDN1 SF1 PRDM1 TDP1 NDUFB2 MGAT5 RPN1 PPP1R11 BET1L ADGRE5 AKAP8L GABPB2 CDKN2A MAN1A1 TRIM22 PYHIN1 CCSAP ARPC5L TERF2IP ZNHIT3 PSMC5 LLGL2 FAM32A ZCCHC8 SATB1 POLR3GL CD40LG NFU1 PLD1 ZC3H7A TRIM33 SAMSN1 AKR1A1 NSUN3 FAM43A NAA50 OTULINL CEP112 MCL1 BTD PEX2 HNRNPA3 MFSD6 MEF2D TMEM258 UBL5 PSME2 B4GALT1 ENOX2 PDIA3 CD2 KLF12 GSTK1 RASA1 MORF4L1 UAP1 GTF3C6 MYL12B MT-ND5 DPM1 KAT6B ZDHHC7 CCDC137 TBK1 CTSS SYTL3 RPL9 RCL1 YES1 C8orf76 LYRM2 YWHAB CHPT1 TMED9 GABARAPL2 LZTFL1 GCDH SORL1 PTPN7 ZPR1 HUWE1 G3BP2 SPCS2 VCP SERPINB9 EIF1 GADD45B IRF2 SSR4 RPS10 DHRS3 MYL6 HNRNPA2B1 COPS5 DNAJC15 DOCK11 KIF5C EIF1AX PARVB SMG7 SRSF6 PPCS TYW5 SEM1 ARMC8 RAC2 RASSF2 RAP1A XRRA1 HSPA13 ING4 COX5A ACADVL XRCC5 ANKRD13D ERAP1 GZMK AGPAT4 IFITM2 PNRC2 RHOF PSMD13 ANTXR2 CHCHD2 PDLIM5 BLOC1S6 NELL2 PHF1 ITSN2 YWHAQ C1orf162 SMARCC1 SMDT1 TMEM18 CCNK LYST RBM6 RNF138 SHISA5 EPHA4 ZNF791 CCNI CDC40 SCFD2 NAA10 PAPOLA NAAA SHARPIN SSBP4 PHPT1 SESN1 RWDD1 RBX1 BMPR1A SAMHD1 FMNL1 SRP72 RBM38 DNAJB6 COX6B1 STAT5B RNF213 STARD4 HEBP2 SNX4 LARP7 NT5C RGPD2 STMP1 ZCCHC2 TOX USP28 IRAK2 TMEM147 SVIL SMURF2 ACTN4 HNRNPAB NFX1 KIAA0040 ARL17A DIP2A ARCN1 CTSD TACC1 FUS OGDH TSHZ1 DHPS DDX10 PBX3 ADAM10 XPNPEP3 TMSB4X NHSL2 CAMK4 VDAC2 PZP RHOQ PRELID1 PDE7A ITPA SUN2 GCA TMEM64 GSDMD AKAP13 RPS27L METRNL CCND3 CPSF6 MALT1 CDIN1 C1orf21 SERTAD1 CYB561D2 NCOA2 TMEM160 SMYD3 TMEM135 RPS13 ROCK2 NCALD APBB1IP ZSWIM6 TMED5 DCAF15 SIGIRR UBR3 CNIH4 ADCY9 ALG6 PRPF18 ZDHHC14 DKK3 NDUFV2 GORASP2 MTPN CPEB2 TENM1 CEP83 DYNLT2 ZNF266 HERPUD1 IKZF5 MRPL44 PREP DCAF16 CRIP1 GARRE1 SNRK ITGB2 ASXL2 NCR3 BBS7 ALG13 MAML2 UBASH3A STARD7 GSR LYSMD3 CCSER2 AP3S1 NFYC LIME1 SMAP2 ZNF655 MCUB RERE AIMP1 ZBP1 PRDX1 ABLIM1 AUH GCC2 OSBPL2 FIBP C16orf54 JOSD1 GUK1 POU2F1 TAFA1 C9orf78 CEMIP2 CA2 LSP1 PRKCA EZR SFT2D1 AKT2 PPP2R5C HSPA5 H1-2 MPPED2 MYO6 YTHDC1 USF3 MED15 GPR107 RPS26 EBPL CSE1L PRKCH STX8 NUCKS1 PHF20L1 PIK3R5 PDE8A SLC35F1 COX6C RASSF3 SPTY2D1 USP11 ZNF565 PDK3 PTEN HMGN2 BANP APMAP ZRANB2 TOMM22 TNIP1 ETFB BSG UBE2M SKAP2 IRF8 CCDC97 VWA8 DENND3 RASGRP1 SFPQ FOXN3 HSP90AA1 NDUFA11 CNOT6L CTSW GPKOW PNN BTBD9 CD83 ABCA1 HSP90B1 RPS11 RASGRF2 MSH6 COMMD9 FAM177A1 ARHGEF9 ELAPOR2 GFI1 IL10RA LY9 PAF1 BRD9 ZFP1 IFRD1 HECTD1 COX7A2 SFMBT2 CD5 LPIN1 PIK3R1 UBE3C ZFP30 BCL2 P2RY8 TRAT1 NFE2L2 RBM25 EIF5 THOC3 SELPLG COL6A2 MTDH P2RY14 WIPF2 TRMT61B SREK1IP1 ETV3 EIF4G2 PNRC1 PTPRC PRIM2 DPYD ZNF264 CHSY1 PI4KA SLC35A3 AFF4 ATP2A3 CREB1 RBCK1 EFHD2 GTF3C5 AGPAT3 HS3ST3B1 RTTN TZMP1 SELENOS GPBP1 GAK MT-ND2 QTMAN ACAP2 SLC25A3 RPLP1 GAB3 VPS35 RIPOR2 MTR MPZL3 ID2 NBDY UBAC1 LMF1 TPD52 SMCHD1 SET TNPO1 METTL14 COX7C GLIPR1 MRPL52 PEX16 IL2RG SYTL2 TTI1 SCP2 COXFA4 SART1 PGRMC2 LAG3 CCL3L1 PSME4 GABARAPL1 BCCIP GNA13 ZNF121 TUBGCP3 PSMD9 NIFK PGAM1 HACD4 NPDC1 STRN3 HSPB1 PARP11 ADCY3 TANK KLF13 PTPN22 ZNF571 USP53 AUP1 CFAP36 PPP1CB RAPGEF2 NADK HNRNPD GLCCI1 AMZ2 PRDX5 MRPS15 HHAT CNPY2 MT-CO1 AKNA SMARCB1 LAP3 PLXND1 NSMCE1 ILF3 PER1 PDE3B CD47 CCAR1 NCS1 CNN2 CALCOCO2 VPS36 TRIQK PSKH1 HIVEP2 LMNB1 RUNX3 RAP1GAP2 ITGA6 SPPL2A OSBPL8 FBXO11 STAG1 TWF1 SRGN SETD2 GIGYF2 IPO5 PSMB9 FAM169A RALY TRIM24 ETS1 SLCO3A1 GATAD2B MIER1 MRPL49 TMEM35B ODC1 MVP XPO1 TTC39C CDK17 DCUN1D4 MCTP2 PHF20 BANF1 HERC4 NDUFS4 SDHD TMEM230 NAA35 PAIP2 SPRY1 RILPL2 KRTCAP2 NPRL3 BUD31 TAF1D JMJD6 TFB2M MAP2K2 ASTE1 CYSTM1 WASHC4 PARP8 SCLT1 SELENOH CCND2 KIF16B RELB SIPA1L1 TIGAR EPG5 ECHS1 TIMM17A SQSTM1 NUGGC GSK3B JPT1 RAB1B TRAF1 S100A6 IL18RAP TSC22D2 PPIP5K2 RNASET2 NPC1 SLC11A2 ST3GAL4 USP47 TMED2 TNFAIP8 ITPRIPL1 NFKBIA PIAS2 EPS15 MTHFD1L ZNF326 TLNRD1 JMJD1C SH2D1A XPO4 LAX1 LAPTM4A ENTPD4 GIMAP4 ARHGAP8 POP7 ZNF217 TBC1D23 PGLS LRRFIP1 RBPJ SLFN5 ASCC3 ERP27 PCNT COMMD4 DAD1 SERINC1 NDUFA2 RHBDD1 SLK NOP10 TEX14 C6orf62 TAF7 SAMD8 GADD45A CLTB TMSB10 CD247 CORO1A WASHC5 EIF3B AKR7A2 ADAMTS17 AP3B1 HSPA1A SMAD2 DDX60 PLIN2 COPB2 SON ARHGEF7 POLR3E ELK3 MTRFR THEM4 TNFSF14 APOBEC3G SURF4 PCNX1 VPS13A TBC1D1 TPK1 ZNF267 USP48 DCAF8 PSMD7 FBXO21 PPP6R3 FOSB LTB ITGA4 PITPNC1 EIF3A MXRA7 NOL7 HAUS2 THEMIS ARL6IP6 SNTB2 NME2 RASA3 SEPTIN7 UBE2K MT-ND1 IK STAT5A BTBD6 LMBR1 KCNAB2 DPY30 PNISR CROCC KLF2 ARHGAP18 ZBTB44 DUSP5 RPS4Y1 ZNF350 CCT5 TBCA SNX13 REL TSPO NMRAL1 NR3C2 PDE4B LCP2 ANAPC11 GZMA SNRPE F2R PLCXD2 PABPC1 HDAC4 FNBP1 DERL1 CXCR3 COPS6 SH2D2A WBP11 FOXO1 TMEM273 ARHGEF1 NUP58 AOPEP SNX9 LBH TBL1X CLCN6 ZFP91 ADAM19 IL27RA STAT1 ISG20 AHNAK SURF2 JOSD2 ARL6IP4 ACTR3 SRRM2 OXNAD1 RALGAPB IL7R ARL6IP1 CD3G WWOX EIF4A2 TAX1BP1 UPP1 PEX14 RNF115 MLLT6 GRAMD2B ADCY7 RPAP3 UBLCP1 ABHD17A GOLM2 NPEPL1 NKG7 KLRD1 EIF1B GALM RASGEF1B ARL2 DAB1 PMM2 LAMTOR5 NUMB CD8B FAAH2 SAMD12 GRAMD1B ANXA6 IPCEF1 SLC9A9 COX5B PTCD3 PIKFYVE PDCD4 RBM17 C1orf35 PIK3AP1 SERF2 ARID5A CCNL1 TRIM59 ZFTRAF1 METTL24 CIRBP TSPAN14 IREB2 GOLGB1 COMMD1 SLC4A10 OAS3 MAZ METTL9 LRBA STX5 MARCHF9 EXT2 DDX17 ARID1A FBXO3 LY6E RHEB BUD23 HERC3 TCF12 GNG2 ODF2L ADAM8 WDR26 ZNF143 PPA1 GLO1 CD52 S1PR1 IRAG2 CYB5A HSPA8 ZNF875 ARL1 TIMM17B MT-CYB SAT2 NFATC2 CDC37 INTS6 LMTK2 TMEM123 MGST3 RAB21 FAM53B PTER ICAM3 CHMP2A ZEB1 ERCC6L2 NDUFA12 ADAM12 CCNG1 MRPL22 DRAP1 ACAP1 FNTA ERN1 AQP3 LIPC MYO1F IFI6 MT-ND4 SLA2 PMS1 TRADD SEPTIN1 INPP5D TOMM6 ALOX5AP SRPRA RAB9A BLK LGALS3 TNFAIP3 S100A4 ASMTL RELA ASAP1 MTLN H2AC6 PPIB ORMDL1 CBFA2T2 FTH1 NSMCE2 HGSNAT OFD1 TXN UBE2J2 ZFC3H1 IFI16 ACBD3 IL18R1 PPP2R2D CYTH3 HECTD4 PLEKHF1 IER2 JTB EHD1 TIPARP MIA2 UQCRC2 NEDD8 ITGB1 KIAA0232 MTREX PPP1R2 CACYBP PSME1 POLE3 MTIF3 VIPR2 DCXR POLR2F TBXAS1 JMY BKGD MAPK14 EPB41L2 DCP1B SEC63 METRN DOP1B MRPS35 SPTAN1 MCU JAK3 GTF2B REST NCK2 ETF1 EXT1 GAS7 DPM3 WARS1 TGFB1 PDIA6 PCED1B NPM1 ISCU B3GNT2 IVNS1ABP EML5 BZW1 TANC2 XPO6 RRP15 RBM3 TRIAP1 UBE2F KIAA1143 TYROBP LITAF DDX21 HES4 DTHD1 FBXL12 NDUFA7 ADRM1 TNFRSF1B MYO1G HCST ANKRD27 ZFP36 TMEM117 STUB1 CDC73 SUCLA2 HNRNPA1 DUSP2 TOB1 PRKCI BTN3A2 NCBP2 ARHGAP35 ATAD2 HOPX ATP5MK CEBPZ ERC1 PDCD5 GIMAP7 MYCBP2 COG6 PFDN2 SOD1 REPIN1 TAGLN2 CD53 PLEKHA2 PLXDC2 MVB12B XAF1 USP16 STK16 SEC31A RHOT1 TSPAN18 ATXN7 FCHSD2 RUNX1 SERP1 GSPT1 FKBP11 MPHOSPH10 PABPC4 LDHA DCUN1D5 ICAM2 ANKLE2 SIRT3 GLIPR2 UPF2 IPO8 PRMT2 LRIG2 HNRNPLL CDK13 MGMT LEPROTL1 PSMD12 ARHGAP10 CDC25B PRKAR1A DDX42 TMEM70 ITGA5 ALMS1 SCML1 S100A9 CASP3 FYB1 SLC75A1 TMEM9B SOS2 TLE5 TGFBR2 SSBP3 TMF1 RPS24 TXNIP DPM2 B4GALT4 NT5C2 TNRC6C MTFR1 RBMS1 WRN ITGAE VPS37B FOSL2 VAPB KPNA1 TRMT112 POLR2L TBC1D22A HIP1 IL16 NCOA6 SPTBN4 WDR1 PTGDR DUSP16 DGKZ EIF2A PHF3 STING1 SPAST THUMPD1 PRKAR2A KLRG1 CHID1 NPAT CSTPP1 ZFP36L2 TSC22D1 SSH2 TPM4 MAPK8IP3 GATA3 STAM2 DAPK2 MPDU1 POLR1C TOPORS ARAP2 CSNK1D ROR2 RPL4 ARMH4 TG METTL26 RNF149 ABTB3 TXK CYCS ST3GAL5 NDUFB3 TSTD1 DKC1 TMEM184B MARCHF2 MED14 FAM3C RAP1B ANXA5 PTPN13 SEC24D OPTN CFAP210 EGLN3 GOLGA8A AGAP1 GPR171 PLCG1 MLEC UBC ANXA1 ATP8A1 MT-ND4L DDX39A ARF1 SFXN1 APOBR MTMR6 CAPN2 CDK8 DSTN CHD1 RAP2B HIBADH LMNA USP34 SNRPD2 EML4 UBE2N APRT LST1 BORCS5 PARP15 MRPL13 PRKCB VMP1 TRAPPC2 SVIP DYNLT3 ZNF331 CD160 BAX PLEKHM2 BIN2 NUP98 VCL SAP30BP EXOC2 SRPK2 ARFGAP3 MMD NCK1 SPATS2L BTF3L4 SLC25A46 BAZ1A KLRF1 DYM PBX4 CCL5 PDE4A WDR45 SDAD1 CDK2AP2 RPS19 UBR2 PSMB10 THBS1 LSM3 SETD5 HMGN3 CSTB ATP5MF FBL LDHB PFN1 TMEM248 CTCF IRF7 NICOL1 DYNLRB1 SMIM15 EIF2AK2 RSBN1L MAPK1IP1L TMEM39A CREM SEL1L3 DYNC1H1 SYNE1 ERLEC1 TJAP1 MARCHF8 SLC38A9 DYNLT1 KDM7A LFNG ENDOG SMAD7 MYSM1 MSANTD2 LNPEP NDUFA5 SPART N4BP2L2 DNAJC1 MAU2 SYNE2 CD44 KPNA3 DHX40 PPP2CA RNF111 CRELD1 LGALS1 MCAM UBE2Q2 ARL6IP5 ZDBF2 GPR183 DDB2 DOCK8 MGAT4A INPP4A WARS2 TUBB4B CCDC93 CD82 MKNK2 MORC4 NPEPPS CFL1 METAP2 SUZ12 ERVK3-1 MX2 TNFRSF14 ALG9 HSP90AB1 STT3B BCL2A1 H3-3A NDUFA13 TXNDC16 GBP2 NFKB2 TBC1D5 RBMX EPB41 BTBD10 ERP29 NFATC1 GZMH CYBA REC8 APPL2 ITFG2 CFL2 PIN1 ECHDC2 SNX25 GNL3L IFNG ACBD5 RGS19 SNRNP27 CMIP KLRK1 ZNF611 EPSTI1 WDR12 LCORL MYO9A IL12RB2 PRKD3 PTTG1IP ZFR GOLGA7 FIS1 IL32 SIVA1 LENG1 RPS20 PTS AFF3 RARA ANXA2 CORO7 GALNT7 STAT4 TYW1 ISCA1 ITCH PGM2L1 TUG1 MAP3K4 CXCR6 VAMP8 RAB10 NAA38 CD151 CSNK1G3 MYDGF SLC36A4 UBXN7 ACAA1 MRPS21 CCT3 TRMT10C DIAPH1 PPID DEK RYK ZC3H12A ANAPC16 SCMH1 EVI2B MANF TAF2 EIF3H ZNF83 VPS13C MIF PFKFB3 TLE1 BLOC1S1 MT-CO2 DYNLL1 ANKH NAP1L4 STAG2 FAM120A PTPRJ CD226 NAP1L1 CTSA SUMO2 RAE1 FASTK FAM89B INPP5A ISG15 PAXX ABCC1 JUND SUSD1 CD96 HIF1A EXOC4 ERGIC3 NINJ1 ESR2 DDIT3 PRRC2C GPR174 PTMS CTNND1 AGTRAP ZDHHC5 RTF2 SLC25A13 YPEL1 IDI1 SLC35D1 ORC2 TENT2 SRP14 RFTN1 ATOX1 STK38 SARAF TSPAN15 ZC3HAV1 NFKB1 EEIG1 ASXL1 CTR9 NBPF15 ARL3 VIM SCFD1 ITGB7 WDR7 IRF1 FBXW5 TAPT1 RAB2A C21orf91 BNIP3L KIAA1328 APOL6 ST3GAL1 ZC3H12B NDUFB11 DUSP1 NSMCE4A ARPC1B ISCA2 EVL ABCE1 KDSR TSC22D3 GALNT11 CCM2 IDS RNASEH2C MTFP1 CBFB ITPKB POLR2K ULK4 MICOS13 MAP3K2 RPSA CAMKMT PPP2R3C AGPS VIRMA ATP1B3 DENND1A RRM1 CCNG2 DAP3 BLVRB HIPK1 TAGAP YAF2 LPCAT1 ARPC5 DRG1 CDKN1B CASD1 DDHD1 SNED1 PARP4 TMEM167B SAR1A TCF20 CD8A RPLP2 TLN1 CDV3 TSPAN32 POM121 HYOU1 ATP5ME NSMAF ATXN1 SERINC3 HS2ST1 ELOVL5 ARHGAP15 TBC1D19 SLC3A2 ANTKMT MT-ND3 CCDC167 SKA2 HIPK2 RORC CAND1 CKLF ILKAP STRAP AIP LRRC59 DDX24 OAZ1 GPATCH8 ZNF317 FCHO2 EMP3 CREBBP DNAJC21 BTG1 ZNF302 IRAK4 CDC42SE2 ELOVL4 AGK REX1BD ASH1L DECR1 PLEKHG3 MAPK8 PLXNC1 FLI1 PAM NXT1 RFX7 MYBL1 ECH1 RAD21 FLOT2 CTNND2 BCKDHB CCL20 POLH BLTP1 DNM2 PAK1 CD3E HELZ RNF24 NR4A2 IARS1 UBE2Q1 RNMT BRD1 RASA2 SIK3 GNAS ZNF276 ANAPC5 NONO TNRC6A IRF9 ARHGEF3 TTC39B SAMD4B SNX30 RB1CC1 TGS1 LZIC CYB5D2 H1-3 DDX18 IFITM1 RCAN3 TET1 ZC3H13 THADA KMT2E TUBB RAB8B OPRM1 UBA6 PNP AUTS2 ATP5F1D PPP4R3A DZIP3 S100A11 UFC1 LAT YIF1A CLIC3 RRP7A RGCC HNRNPH1 BTBD7 DLEU7 GNL1 LSM7 MED13 CHURC1 C12orf75 CAMK1D CHD2 PGCKA1 GNAQ OXSR1 ESYT1 RARS2 EIF2D MRPL10 CDYL NRBP1 CATSPERB COLQ SPG21 SDCBP ZNF821 RPL8 ZNF780B MACF1 JAML TES PET100 TFDP2
